Gene lists read by software from the paper's tables and supplementary files (Rummagene). Names were converted to human gene symbols, whatever the organism studied; row order is not kept.

Genes (8): ATP5IF1, ETFB, ETFDH, MFN1, NDUFA9, OPA1, SDHA, SDHB
Column: 42255_2023_956_MOESM7_ESM.pdf-4-Unnamed_0

Paper: PMC10896730
